Gene lists read by software from the paper's tables and supplementary files (Rummagene). Names were converted to human gene symbols, whatever the organism studied; row order is not kept.

Genes (9): BCAT1, GATA5, HIC1, IRF4, ITGA4, NPY, SDC2, SEPTIN9, WIF1
Column: 41598_2023_Article_35631.nxml--Target_gene; 41598_2023_Article_35631.nxml--Gene; 41598_2023_35631_MOESM2_ESM.docx-0-Target_Gene; 41598_2023_35631_MOESM2_ESM.docx-1-Gene; 41598_2023_35631_MOESM2_ESM.docx-2-Gene; and 4 more
Caption: curves the greatest area under the curve (AUC) observed was 0.887 (ITGA4, 95% CI 0.8**3**)  AUC, sensitivity and specificity for individual genesBCAT1GATA5IKZF1 (V1)IKZF1 (V2)IRF4ITGA4HIC1NPYSDC2SEPT9WIF1

Paper: PMC10235040
